Gene lists read by software from the paper's tables and supplementary files (Rummagene). Names were converted to human gene symbols, whatever the organism studied; row order is not kept.

Genes (13): B3GAT1, CCR7, CD38, CD44, CD69, G6PD, KLRG1, PKM, SDHA, SELL, SLC2A1, TNF, TNFRSF9
Column: jci-134-179561-s184.pdf-18-Antibody

Genes (26): AKT3, CCL4, COX14, COX6A1, COXFA4, CTSA, CXCR6, ERN1, GZMB, HLA-DRB1, ITGA1, ITGB2, LDHA, NFE2L2, NKG7, PKM, PRDX1, PRF1, SDHB, SLC16A3, SLC2A1, SLC7A5, SMAD3, SOD2, TYMP, ZAP70
Column: jci-134-179561-s185.xlsx-2B-Unnamed_1; jci-134-179561-s185.xlsx-2C-Unnamed_1

Paper: PMC11364383
